Paper: PMC10104878 (part 17 of 99)
Source: Rummagene, which extracts columns of genes from supplementary tables. Genes are given as human symbols even where the study used another organism, and not in the table's order.

Column: 41419_2023_5788_MOESM3_ESM.txt--Unnamed_65
Caption: on five independent GBM expression datasets for all the human TFs [33] (Supplementary Table **S2**)  Supplementary Table S2
Genes (1029): SCN4A AGXT RBCK1 VTA1 KRTAP4-1 RASA4 NEIL1 FAM3A GBF1 METAP1 BRPF1 DDX42 LAMA2 N4BP1 EFNA3 SEMA4C CWF19L2 HIC1 DNMT3A UBE2E3 RABGAP1 LRRC58 ASCC3 CDX2 PPP2R2C CD2AP HTR3B TRIM28 CHRND CALR TSNAX BEGAIN ZFP1 POU2F1 CLEC16A SOX12 PGM3 MS4A3 DTX3 UBA7 TRMT61A ANGPTL7 GNRHR CALCR RIMKLB ERP44 MYRF NFAM1 NUTM1 AGO4 IFT74 SALL3 TDRD9 CD81 ABCD3 PPP4R3B ARMCX4 G6PD ZKSCAN7 AASS PCDHB12 HIPK1 ZNF653 MFSD6L SRSF4 EPCIP AVP IRF7 ZNF415 SPDEF ZBTB20 PNMA8A ZNF14 ZMYM2 SPAG9 PPP2R5A RPAIN APOA1 BOD1L1 TNFRSF4 ZNF776 INTS9 BDKRB1 TWF2 ALDOB VANGL1 DNAJC12 HOXD12 NPC1L1 RBP3 SPEF1 WFIKKN2 DZIP1 DDX51 OBSL1 MRPL3 PTPN4 HAUS5 ZFP90 SEL1L CUL5 PFKFB3 SKI PHF14 PGBD1 RECK FAM47C RFX1 CSF1 ZNF219 REPS2 DENND1A CIMIP4 ZNF23 NGB H2AC8 BYSL CEMP1 SUPT6H EML1 GOSR1 ZSCAN10 TET2 NPAS3 SMARCA1 SAPCD2 NRK CDKN2C LCE2C FRY PHF21B RANBP3 RHOJ SLC30A1 CRB1 SPTBN5 ETV1 TFEC REST ZNF329 AKT1 TXNDC17 TEX10 MATN4 ACKR5 DEPDC1 RHBDL1 CERT1 ZNF558 METTL22 TRO TRIM29 SMARCA5 AHDC1 UGT2B15 TM7SF3 DLX4 CCDC14 CEP15 ABCC2 TAS1R3 KLF12 ZNF91 SAFB GPR137 ARRB1 PILRA BICRAL ZNF248 ZNF70 SLIT2 PCGF3 ZC2HC1C RAET1E EEF1A1 CMAS PCSK1N CXXC1 TRIM11 MATCAP2 AASDH ACTR2 DENR AMBP INAVA POU5F1 UCKL1 ZNF343 ERCC3 CLCC1 ZNF345 C1orf116 IGFBP2 KRT12 ZNF441 VASN GNG7 SDCCAG8 RBM22 GCAT TRIT1 FNBP1L DNAAF2 AFF3 SCRIB FLT4 BBS10 MTSS1 PLXNC1 MCC DNMT3B DGCR6L HEPACAM PCSK2 ZDHHC18 TNFRSF13B KDELR3 RASL10A CHRNB2 DLL3 KHDRBS1 ZEB1 CLIP2 PCDHB7 THRA AKAP13 UBR5 APC2 PDIK1L EARS2 RUNX2 DROSHA LTB4R2 SNCG MAGEA1 IL18 WDR3 TMEM60 SMYD1 LMF2 DOCK10 EWSR1 ZNF492 COTL1 NCOA2 UGGT2 ZC3H11A MPZL2 CDC37 IL13RA1 CRYAA SPATA2 ZSCAN5A GPX8 HRH2 CEACAM3 ALB ZNF568 TBCA CTPS2 DHX30 ITGB8 FUCA2 PHLDA1 TMT1A PFKL CRISP3 SENP5 PPIC SMAD7 SLC31A2 REEP1 CUL2 SLA2 SIM2 ALOX5 ZNF562 KBTBD6 CLEC4D SGK1 SIRPG SSTR1 MALSU1 GIMAP8 DUOXA2 SACK1E EDA BORCS6 ALPP SCRT1 RGS16 VIRMA PLIN2 BTRC INPP1 ZNF777 PIAS2 VN1R1 SPICE1 NECAP2 SLC34A2 ZFP64 GCM1 HPCA GABARAP MED1 OXTR AMN PRMT5 MSH6 KRI1 ATXN2 GGN MNX1 POU6F1 HMBOX1 FMO4 GCNT1 TMPRSS11D ZNF800 RPP21 TTC27 SAMD4A WSCD1 GPR132 GP1BB NUDT9 TSPO2 COL21A1 ABHD17A TLX2 ZNF532 ESAM C2CD4B DGKZ TNC VPS26A SARM1 ENPEP AHCYL1 RNF133 ITPRIPL2 ZXDC ZNF559 AGTR2 FKRP CA5B MVD SNCAIP KANSL1 NGDN CCL22 ENG RLF DNAH3 SIX5 APP PURG KIAA0408 PCGF2 CDKN2AIP MAP3K4 NCAPG ELAVL1 KLHL23 SLC12A6 CD207 ZNF397 KIAA1549 KCNG2 ING1 ZFP14 CCNO STBD1 HSBP1 POLG2 ADARB2 DOK2 SMARCC1 TMEM161A HES2 RBL1 DHRS12 KCNN1 ANOS1 SASH1 GATA4 SWT1 FASLG NXPH2 ZNF510 SP3 KHDRBS3 CATSPERE PODNL1 TCF25 GTSF1L ZNF284 ABHD10 PRKD1 AGPAT2 ALDH7A1 MAGEF1 ASAP1 UBR3 GCH1 PHAX ZBTB38 POLR2F PRRT1 TTL EMSY EPHB6 NRSN2 FAF2 ICE2 CIZ1 FAS MED12 AMMECR1L PARD6G WFDC5 TSLIG1 CD93 YEATS4 ALX4 TRAP1 UBE2Z PER2 EGF TTLL4 SEMA6A CAPN13 ZNF711 INSL3 REPS1 TULP4 SLC25A47 DNAJC18 CASKIN2 PIAS1 RARS1 DNAJB2 USP31 HNF4A POGZ RAB11FIP2 C10orf53 ARIH2 DCLK2 SPPL2B HTR3E SPATC1L GLMN ZFP37 KRT2 ADAMTS8 RNF121 SPINT1 CCDC150 CEP68 VDAC3 RTL10 KDM4B MXRA5 SWAP70 SLC26A1 ZNF571 SIGIRR ACTR6 MDGA2 SLC26A3 ZNF582 GUSB DLX6 EHHADH SMOX SOX11 MMP15 CABIN1 AGRP ACTL8 TFAP2C RNMT KPTN SPOCK1 ZNF266 OR52B4 TBCCD1 CLCN3 SEMA4A ZYX UROC1 COA3 KHNYN AMPD3 A4GNT DUSP9 FBXL14 PLA2G4F ZNF761 FOXN1 GLP1R ALPI GRIN1 DMWD CAPN15 PSG9 KCNT2 CRACR2A SRF ZNF43 ART5 ZDHHC4 SDCBP GPHN SYNPO TLR5 WNT3A INF2 ALOX15 CEBPB DCAF7 EML5 ACAD10 JMY NEUROG3 SRGAP2 ZNF202 EPB41L1 ADAM30 BPTF C20orf141 SH2D3A PPP1R3B TRAF7 MBTPS2 PPDPF HNRNPH3 AQP2 CBS MXD1 AEN CARF PDE9A ZNF644 TRIM46 ZNF442 SPRR1B PIH1D2 THAP1 CACNA1I PCNX2 RGS9BP GAB1 OOSP2 UBXN6 CA3 CCNJ FAM3C CDCA7L ZNF555 GLB1 LRP1 ZNF479 GATA1 ABCB11 AMHR2 SEC23B ADRB3 PIP5K1C GCNT2 ZNF714 SLC30A2 KAT7 ZNF100 WDR62 PSMG2 SERPINB3 ZNF99 CSF1R TDRD12 ATP23 NOL4 LRRN1 ZNF704 TACR3 SLC75A1 DCTN1 CDK12 ZFR OR2H2 TAF7 CNGB1 GDAP2 PIK3C2G MYO7A FGF8 PPIL2 MTIF2 ZBTB47 OSBPL1A CAMK2A THAP6 NAMPT NEUROG1 ABCF1 EDIL3 ATF6B MYH6 ZNF358 IKBKE HSPA13 NCR2 SASS6 KIT TBC1D5 SEC31B SIRPB2 CYP4F8 ADNP REN PTGFR FOSL2 MUC16 UBTD2 PLEKHH1 ZNF274 NCR1 ARVCF ZNF662 ZNF449 ZNF384 AQP9 PARD6A CSRP2 DOK1 CMTM1 LRIG2 FGA DDX56 HJURP SGF29 HIGD2A MMUT IL7R ARR3 CDCA2 ARHGEF3 INSL4 ARG2 DIPK1C TOR1AIP2 ZNF180 F13A1 PREP CNNM1 EXOSC7 USP54 DNMT1 ZNF92 CCDC7 WNK4 VASH1 DGCR8 SHPRH SANBR F2R GAS1 APOA5 INS KCNB2 MEGF8 SELENOV TRAIP CLDN1 TRAPPC10 ZNF672 METRN DSPP LRFN3 E2F4 TSPAN12 ZNF84 ZNF738 ZNF10 MED19 MEPCE ZNF440 OGFR DUSP5 HIP1 TNFRSF19 EMP1 SMAD4 SETD1A KMT2A DLG1 ZNF283 GPHB5 DES APPBP2 MAPK12 HDGFL1 CARD14 MICAL3 MAP1S PHB2 JAG1 FOXC2 LYAR DISP3 PLAG1 WDR35 ZDHHC8 CTDSPL2 CNKSR2 FZD5 DUSP10 NPM1 DOC2B PAFAH1B3 TOMM5 BAZ2A EVI5L ZIK1 NUP54 CHRNA3 NDUFA13 ZNF292 PIK3C3 NEU3 MISP ISOC2 CD79A ZNF675 PLEKHG2 PLOD3 ZNF768 NIF3L1 GRIK2 CLC PICALM SH3YL1 TCN1 MORN1 CD74 SRPK1 EDAR KLK4 DDIT4L TIA1 EIF3A PCIF1 AASDHPPT TGOLN2 ATP8A1 CXCR3 TSEN34 MYOD1 PRKRIP1 TUSC2 ZNF281 ZNF573 CYTH3 TRPV1 MTPAP KANSL2 DCUN1D4 NOTCH1 PLEC MEF2D INKA1 RNF103 GPX5 CLCN1 MED23 CCDC93 PRND CYP4F12 CHD8 ANKRD26 VIL1 CHMP4C MALT1 ARCN1 ZNF664 SF3B1 CST11 ZNF254 TEX13B ITM2B SPATA33 NSG2 SLTM FIZ1 SPARCL1 ZNF350 REEP2 VPS45 FLNA ABCC5 STAM KIAA1586 TRRAP ZNF17 VSNL1 MC2R ZNF264 LHFPL2 PRKAA2 PIMREG STXBP4 DNAJC3 NUP62CL CRISP1 CDYL TCF23 MYNN C2orf42 CELA2B HOXA3 UBOX5 SRSF9 TMEM259 PRR12 DNAJB14 E4F1 PXDN ZNF438 LAMA5 ZNF85 GALR2 CBLC MAPT FOXQ1 IGLL1 MOSPD3 ELMO1 TRAK1 ACSM3 UNKL ATF7IP FASTKD4 NCKAP1L HOXA4 B4GALT7 ASB6 TMEM94 KCTD15 NFXL1 ILF3 ALMS1 PASD1 RIC8B POU2AF1 CLGN NAA50 ZNF629 ODR4 ZBTB6 STARD5 TASOR2 ANKRD2 STAR IFNGR2 DIRAS2 CHRNA4 KLK1 TIMM13 WNT6 FAM110B SLC16A4 NLRP1 CTSS ABO MPZ GPER1 SRARP PHF1 DEDD2 BACH2 NME4 ATP6V1B1 IER5L RNF19A P2RX6 SKP2 HIPK3 RHPN1 ENKD1 CEP192 VPS13A CMTR2 MAFA TIPIN HEATR1 CDC7 DHX15 EN2 DSCAM MAPK14 RBM38 COL9A2 STAG1 CHD1 TRIM9 PKNOX2 CAP1 PYHIN1 CLDN19 TIGD1 NPAP1 SMCHD1 C1RL CCL4 ORAI3 ERG28 ITGA2B RHOV KDM3B SNAI2 RAD51 ENPP6 SHROOM1 RGCC HCN3 MSTN SAMM50 REPIN1 RCSD1 LILRB3 ERN2 QPRT ZNF721 ATXN2L CEACAM19 CARD6 CX3CR1 DNAJB8 SCAMP1 KIF15 TBX2 TMC2 PA2G4 PRM1 P2RY1 KLHL32 CEACAM7 CHAF1A FAM76B MYO5B NRF1 GOLIM4 ANKS1A QKI FOXA1 OR56B4 PAX1 MGME1 MFHAS1 NPHS2 PLEKHM1 GPR21 PPM1F EFHC1 BTAF1 CDSN ID4 GZMK MND1 CASP4 HTR6 CLPB PPP1R2 DPYD SNRPF SNCA ACSM1 BIK PROM2 ZNF606 ETV5 FGF9 ZNF561 FBXO16 DBN1 IQUB ABHD4 CYTH4 SGTA TMEM131 ARHGAP6 RSRP1 KDELR2 RPL6 RNF150 ARL9 SLC67A1 STXBP5 XPO1 CBLL1 GNAL BCL6 IKBKB TRNAU1AP MAGEA10 SF1 DBF4 PC MARCKSL1 KCNH2 RSPH9 LNPK CNPY4 LIG1 CRKL UTS2R ADAMTS13 PELP1 SLC34A1 PIM1 HSF2BP NR2C2 RMND5B BCL10 PROSER1 TRIO GALNT6

Column: 41419_2023_5788_MOESM3_ESM.txt--Unnamed_66
Caption: on five independent GBM expression datasets for all the human TFs [33] (Supplementary Table **S2**)  Supplementary Table S2
Genes (1013): TRIM56 PCOLCE GATAD1 ALYREF LAMB1 GPR158 NDUFB11 EFNA3 ASH1L MAP2K3 NFIX COPB1 RUNDC1 APC2 TCEAL1 PIAS3 SSX2 PTTG1 ZNF615 GALM ZNF594 TAF5L SCRT2 ZNF775 MYCL EDRF1 CEP250 PMPCA FOLR1 DPEP2 THOC6 ALX4 ITPKC MYT1 ZKSCAN8 HIPK2 ZNF565 TNK2 ESF1 EDAR SP4 CUX2 RNF44 CA10 FNDC5 AKAP8L SPAST SLC35B3 OR51E2 SYT1 DGKQ ARMC1 PAX6 SCAMP5 VIPAS39 LYRM2 TAF7 DEDD RRP12 TAOK3 RHPN2 ZZZ3 PRRC1 EFNB2 CCIN TCF4 NDC1 FOXD4L1 HTR7 GRIK4 EIF1B ZNF200 ZHX3 NPAP1 PRSS8 NUP188 SLC2A2 ZNF426 DUSP9 USP21 ZNF619 RNF168 ZNF486 CLCN1 TNIP1 BTN2A2 MAP1LC3C UBE3D ZNF541 AMY2A ARSF CELSR2 USF2 METTL2B VPS37C AGPAT5 GAB3 ZNF763 IQGAP1 PCF11 CEACAM3 ZNF283 AZU1 ZNF16 ZNF704 ABCB11 GALNT4 COX6B2 DAGLA CLDN9 FBXW7 CHRM2 INAVA AMHR2 BSDC1 POGK MYOD1 FUNDC2 PPP4C CCDC14 NCBP3 LY6D SMC5 PTPN21 ZNF470 OSBPL7 MRGPRX4 SDF2L1 NKAIN4 MMP15 ZC3H6 ZNF30 HPGD ADGRF1 NELFB SKIC2 TSKU MLEC ZZEF1 ZNF506 PAX3 RPGRIP1 HNRNPH3 CHST4 IRF7 GJA3 DR1 TEAD2 DLX6 MNT TMEM258 FRMD1 CIDEB MATR3 MAFK RNF207 TTC27 CELA2A TBX10 RUNX1T1 GIPR CASKIN2 CLIP3 CCNA2 FANCE LRRC58 ZNF573 KLRB1 CDHR2 MRPL41 EDA2R ERCC6 KDM3B LRRC37A2 TASL CAPZA2 CNKSR3 IKZF1 FEZF2 EPHA3 LHX1 STKLD1 C11orf16 SLC1A5 ATG12 MED26 UBXN7 ALPG MAP7D1 GALNT11 ACAT1 CSF1R SKA2 TSEN54 LIMS2 RAPGEFL1 MAPKAPK2 DCN CGGBP1 FSCN3 SETDB1 NDOR1 ATAD5 ZNF85 USP6 STX1A EML3 CALR PIGK ZNF703 TRIM33 RHOXF2B ZFP30 MYNN ALS2CL ADAMTS6 AFF4 ASGR2 LMTK3 TRMT2A ANP32D KLHL23 CCDC59 POU2AF2 ADAM18 EPHX2 ZNF586 ACIN1 CHIC2 KRT37 SAGE1 TRAPPC6B AGPAT1 ARMC7 BCL2L10 DNAAF8 MRPS12 GPX2 HEYL ATRN GINS1 CDC25A CCDC38 ZNF791 AKR1D1 CARD16 KRTAP5-1 CHD7 ZNF462 ZNF500 NTN1 PRKN TPST1 ZNF91 WNT6 KMT5A FOXG1 PCSK9 PPIG RNASEH2A ASCL2 RPAP2 S100PBP ADRM1 PLCE1 MBD1 PGAP1 ATXN2 ASCL1 ZFP36 ENO2 PCSK5 SLC11A1 ESS2 TERT GTF2B SLC28A1 MEGF8 NOVA1 XBP1 PTGES PHF14 HUS1B CHD3 GPSM3 PPP3CC FAM117B ZNF202 CEP112 STX2 GSK3A HNRNPH1 SOX12 EPHB2 RAPSN ITGB2 RGS2 ZNF823 ZFR ENAM ZFP1 METTL2A F12 HAUS5 TRAFD1 FGB ZSCAN26 CLEC10A MBD5 VAX2 SMCHD1 FUT6 CIT ADH1C CLCN7 CASP5 KCNE4 GTF3C1 SNRNP200 ELP1 ZNF551 RRP1 FOXN1 ABL2 BRD3 RAB3B HACE1 TXNL4B PKLR ZNF613 ASPH SLC67A2 PTBP1 ZSCAN31 HRH1 IFT88 MS4A1 SLC22A7 ID4 WNT8A MIEF1 DUSP11 IL1RAP SCAP ZNF57 EPM2A STARD9 RHBDL1 CRABP2 NETO2 TSPAN6 EPB42 ZNF101 SPAM1 CHRNE NCR2 GPKOW ZNF221 NFKBIA PKNOX1 KRT38 ZNF136 SASS6 COIL BCKDK UPP1 RBM14 SAC3D1 SLC1A1 CDKL3 SCAF11 TANC1 SLC5A1 MAMLD1 GAREM1 ZNF530 VPS13C KDELR2 ADORA3 CD300C IFT81 SCD5 ABAT APTX FAM76B HOXC9 HPF1 PPP1R10 HAUS8 LAMA5 GPR150 FOXJ3 H1-10 SPDEF DOHH MEOX2 CDC42BPB NUBP2 PUS7L DIO1 SCUBE3 TGM2 RCCD1 CLDN18 PAK3 DNAAF19 OXSR1 ATP9B AGTR1 NGDN SLTM ALS2 GNB3 FNDC11 VEZF1 ELL SRPK1 ITGA2B CEP290 TPSG1 EXT1 ABCG5 ADAMTS12 CCNT1 CEACAM7 ZNF296 NAALADL1 ATXN7 ADAMTS13 RGS8 ARHGEF10L TSEN34 CAMKV PRKCI KATNBL1 IRF4 CREB1 SERPINF1 DHTKD1 C8orf33 SMYD4 FER ATP1B4 MRE11 BMPR2 WDR89 CALCR CSTA DRC8 LTBP3 POLG2 CHTOP CYP1B1 PCSK2 COQ3 THAP11 CEP83 ZKSCAN4 ZNF281 EIF4EBP2 ZNF302 PARP2 RTN4RL2 SPTLC1 ATP2A2 ZBTB45 FUOM NFYC TLK1 TYW1 CDIP1 MICAL2 REEP5 GRAMD1A XRN2 ZNRF4 DNAJB5 SYNE1 ACTA1 NR5A1 FES OR8K3 CAMK2A CHRND PPP2R5D UCN3 EXOC3L4 STOML2 ST13 OGA UTS2R KDM2A ZFPM1 ACE2 EIF2AK1 RPAIN CHERP ENTPD8 NAA11 UPF1 NUP62 KHDRBS3 ZNF20 ARK2C C2CD4B EDEM3 YJU2 GAST EOGT PDE8A SLC25A45 TIMM8A PRAME ZBTB32 UBE3B INTS2 ZNF561 TRIM29 CYP11B2 FGFR4 NKTR CEP170 LPAR3 POGZ TMEM205 NFE2 ZNF41 POLE2 SARM1 DCAF4 AIRE TFF2 CCDC97 ASF1A EDA FEV ANKS4B GRIN2A P2RX6 DYRK1B NOC3L ZNF653 AMH TYMS NCOA2 ADGRG1 CCL1 SENP6 SLC6A3 GAB1 MAX AHSG CAV1 ADNP MACF1 ZNF566 ZNF287 ADAMTSL2 SERPINA4 GATA5 DCLRE1C DERL2 ZNF783 C19orf44 TNFRSF11A ANKRD46 EVI2A POLI SELENOI SZRD1 MAGEA4 SIRPA TRIM15 KIR3DL1 E4F1 CDX1 RHBDF1 CA7 PLEKHM2 GTPBP2 YLPM1 PSEN2 ZNF627 DOK2 ZFP28 RALGPS1 ZMYM4 SLK NES IRAG1 EPYC NPDC1 ZBTB35 SREK1 PRKAA1 GSPT2 GPM6B TMX3 PLIN4 ZNF678 BHLHA15 SLC38A1 DNHD1 MRPS10 KCND3 KCTD20 PDLIM3 FAT3 G3BP1 SQOR ZNF189 RBP2 DTX2 B4GALNT3 TIPE2 EFS GPR137 ANP32A PHYHIPL ZNF264 IL21 CKAP2 AMN ESCO1 PURB CTNNA1 SAMM50 ZNF3 JAM2 TOMM40 FBXO24 PAIP1 TGM3 GLP2R NDUFA7 BCL7A SPRED1 YBEY STX7 SOHLH2 DDX3X ZNF354A ABCB8 ADARB2 EPCAM USO1 EIF2S2 TMC8 CEBPZ CDK6 CENPW RAD23A ALG6 ZNF862 TUB RFPL2 ZNF696 AGXT YPEL3 ZBTB47 AMER2 ARTN ZSCAN2 RNF180 FOXC1 NR3C2 POMT1 CLEC4M EFCAB14 SMC4 DTX3L IQCK NDUFA3 NPEPPS TCF12 MYOF FAM222B SCN1A CLUL1 NR1I2 DOT1L C7orf33 MSN TSPAN5 SMARCA4 ENOPH1 XAGE3 EDDM3A TJP3 NMUR1 ACTA2 DDX27 GFRA4 NKIRAS2 INTS3 ZNF99 ZNF654 TTN DNAJC8 WNT8B CD81 NISCH UBN2 TES CSNK2A1 PPARA TRIM17 GCNT2 DENND2B ZCCHC14 ZNF285 FCGR3B PURA NUDT13 TAMALIN PLCB4 ZBTB3 PCDH11X LINS1 KIZ ADTRP LRCH2 TAF5 CFAP410 TTF1 CIAO3 ERCC2 TUBGCP2 SOX9 BCORL1 ZNF236 CYP8B1 TYK2 RBPJL ALPL CASP10 VARS1 CALCB NCAPG2 ARL16 STXBP6 HS3ST5 PLCB3 TXNRD2 NOD2 CCDC70 GPR37L1 SOX11 VTCN1 COL13A1 CRY1 GNL2 CD79B EMC10 SNTB1 RAB26 DZANK1 TEAD1 KAZALD1 DLST NFIL3 EHMT1 SYN2 STC1 KIF12 PTPRT PAAF1 OR2M5 KRT5 NOTUM ELFN2 REV1 MAPRE1 PDE4C CEP68 VBP1 KISS1R SCRN1 TIGD1 TIMM23 ARHGEF18 ZFP37 MRPL45 RAB12 ILK CD2AP ZKSCAN2 OGT MLXIP RNASET2 SSBP2 STRN4 YTHDC2 ZNF10 GCGR CC2D1B CTDSPL COX20 ZBBX DHRS12 ITM2B ROBO2 SPATA3 NUP42 ABHD17A DUSP12 EPM2AIP1 SMAD1 ZNF439 RALBP1 PYGO1 SHPRH GLG1 BAG6 NUMA1 SOX21 MCOLN1 CENPC KIF22 NBN RAB24 DTX1 ACLY ACADM TUBB8 MAP3K5 CEP57 CREBZF AVP HSPA12B PTAFR MIB2 LRPPRC GRHL2 TTC13 CRBN ANKRD12 CDKN2A VAV3 CLPTM1 AGPAT2 OR11A1 ZBTB49 TAB3 ERMAP MAGEB2 COG4 GZMA CEP43 ETNK1 ZNF397 NUDT14 DIS3 PHOX2A BICD2 FERMT2 KCNK9 DVL1 CRYBB3 EPB41L5 TTC22 GABRA2 NELFA DNAJC13 TINAG MRM2 POLR1G COG6 MMD2 NEK4 KDM2B MEF2D SHANK3 TRAP1 HPX UNC5A SYNPR ZNF646 TENT5A ANAPC10 RGS19 RICTOR FHOD3 RNF10 NCF4 FAM124A RXYLT1 PROZ KCTD8 BSG UBXN6 DEK ASCL3 SSUH2 WDR12 SPON2 PNRC1 ARRB2 ZNF721 HROB TLX2 KLHL27 CRY2 CLIC1 MLLT3 NKAPD1 CHRNB2 GFPT1 SPON1 DRP2 ADAM11 GPR31 BMP10 OR5D14 MATN4 SNAPC2 COL11A2 DYDC1 LUC7L MGAM KIF23 ELN RAF1 ELF3 GBF1 CSNK1D KIF2A IER5 SGO1 APC SSX5 CHGA TAPT1 ERCC8 MIER3 DPYD MAPK7 SMAD2 TNRC6A CCL16 SETD1B MPZL3 PRRC2B KCNJ1 MSANTD2 COCH EEF1D SH3BP2 WSCD1 PTPN12 ZNF510 TMC2 BCLAF3 NDST4 RPL22 UBA52 OPRM1 OXSM CST6 PDXP PRMT7 RALGAPA1 JAK3 SEMA3B CTSG DBT SUGCT TFR2 EDNRB JUN ADAM10 ANKRD2 MOS RFNG CTBS CCNT2 POU3F3 PRRG2 MLANA ZNF253 BPIFA2 DEPDC1 PLAGL2 UGT2B15 KRAS CD70 ARHGAP12 GCH1 ROCK1 ADORA1 CD79A GPR142 EFCC1 FAF2 SCLT1 ZFHX3 HMGCR ZFHX4 NXNL2 CTBP2 TRIM10 GUCA1A MISP VPS39 LAP3 RER1 MOSPD2 NAA15 TBX19 EIF3H EPG5 PRRC2C ARAP3

Column: 41419_2023_5788_MOESM3_ESM.txt--Unnamed_67
Caption: on five independent GBM expression datasets for all the human TFs [33] (Supplementary Table **S2**)  Supplementary Table S2
Genes (1008): KIF20A TCF3 MTRF1 PRRT2 FOXE3 CBX4 CST7 TRPS1 PDK1 FAM120C HACE1 ALX4 ZNF776 RAC3 FUT1 SS18 C9orf78 TMEM131 KRT38 DPYSL5 AKR1B10 PDZRN4 ZSCAN16 PRKACA GOLIM4 CSF2RA DBP TDRKH TMEM11 TRIM37 C5orf24 WDR45 CHPF ARID5A ZNF813 SOFU1 CD1A THEM4 PPP1CC PGS1 TMEFF1 ELOVL2 PAK5 UPF1 IRF3 CEBPE NFATC4 ZNF606 SEL1L DAG1 RGS14 FAM135A FGF18 DTX2 ZNF229 CDC50B ETF1 PCNX4 ROMO1 EMSY GPR15LG RBM12B TRPV4 DRD2 RSPRY1 TAF5L YLPM1 GPR4 IQGAP2 SLC27A3 HNRNPH1 BCAP29 CEBPB ETFDH MAP2K2 RREB1 CHSY1 PIP5K1A KDM3B KAT7 KCNJ14 DYNLRB2 FASTKD1 BAHD1 PRKAR1B ANXA9 AGGF1 UBTF EGLN2 SECTM1 MARK2 BRCA2 STXBP6 E2F4 ADARB1 PAGR1 IQGAP1 HSPA14 COL13A1 DDX54 APCS PAPLN BBC3 SAC3D1 MCAT ZNF467 FBXO32 PCDHB14 YPEL4 ATXN2L FOXJ3 SLC17A5 MSL2 IRF4 ATP5MG NPEPPS NOL4 ZNF285 EHMT2 LCN1 BMP8A TNFAIP3 HROB SNRPB JAK3 RAB11B MEF2D ZNF2 SMARCAD1 PRPSAP2 ZBTB14 TRPM7 OR4D2 CFTR ARSL FRAT2 PATZ1 NBEAL1 ZNF682 WDR19 KDM4A NGDN CTSC ZNF350 CBX2 SMAD6 CELA2A SLC2A4 ZNF217 EHMT1 MFF GYPB ZNF175 ZNF669 RARG IFT52 ITGB8 ZNF337 KLF11 PXYLP1 ZNF559 STIL TCF23 LCOR CRY1 CLGN SH3BGRL2 GADD45A MOB1A UBA1 ZAN SLC2A6 PQBP1 RIMS2 CTBP2 HEATR6 GCNT1 CDX1 TBP VTA1 UBE2K GINS3 ZBP1 FIZ1 AASS TERT HOXB1 ZNF556 CHRM4 CCBE1 KDM3A CBFA2T3 RUFY2 ACTN1 DYM MAU2 JADE3 TIGD5 MAZ NCOA2 INSIG2 AMH RSBN1 PGAP1 MBNL2 PARD3B BCL3 EPHA2 RPS13 SLC6A4 AFF1 TMC5 AFDN PARL TIAL1 ANO9 SLC35F1 F3 EPHX1 ZSCAN5A PKDREJ SOX2 FCMR BARX1 SLC25A36 SP2 POF1B SLC29A1 FZD8 C4orf46 NPHS1 CASC3 ZNF440 RAB28 PIP5K1C COX6B2 NUP133 GABRA1 NFKBIL1 SGSH TIMM9 TROAP THAP9 CPLX3 ZNF22 PTPRS ZNF506 TF ZNF117 USP43 RNF138 TENT5D CHRNG APOO PDXDC1 CABP5 LAG3 CCR6 SENP3 ATXN7 TCF4 SULT1B1 CSPP1 ZNF324 DAB1 GGCX TCIM HMGN4 SEC22B LTN1 GDF2 PAX6 HNF4G ADCYAP1 NXF1 SASH1 SLC11A1 MAPKBP1 CCT8L2 JMJD1C WDFY4 WDR7 ATG5 CD8B PITX3 FIP1L1 C2orf76 SREK1 PITX1 BLTP3A LRTM1 RHOBTB3 CDKN3 SSX5 ATF7IP2 SUPT16H SUZ12 ASF1A MAP7 ADAM11 STAT2 CEP76 PLCL2 HMGA1 KCNQ5 SLC39A6 TC2N KIF3A NFATC2IP CEP97 SLC34A3 VPS26C RUNDC3B HR DHX9 C1orf210 ZC3HAV1 ZC3H3 PPY KISS1R RAB34 ZNF133 ZNF570 TBC1D17 RPA4 CD84 PRSS33 ARFGAP1 SMC3 CCDC93 AVP RALGAPB C9orf85 TTC21B ABL1 UBA2 TAF1 POU2F1 RNF144B ARHGEF6 EXOC1 SAMM50 MAP4K1 KCNJ3 GBF1 MIER1 CDH15 ING3 STAM2 MLST8 ARL6 BLOC1S5 GRIK5 SNRNP70 SERPINA6 IK HOXD10 PRKG1 DHRS13 MFAP3L DNAAF2 DAPK2 ATP2A3 KANK4 ZC4H2 GRINA GNS ASB12 CELF3 SLC22A1 MAGI1 MYNN TRIM13 ERBB4 GABRR2 FBXO2 CA6 RBM5 TBC1D9 ZNF121 PMS2 ELSPBP1 NUTF2 SNRNP200 GATA5 TOPBP1 PHF11 SEMA4A SOX8 TTC36 MPL ZNF770 NEU3 VWA3B ESPN RALBP1 SH2D2A WDR37 S100A12 KBTBD6 ACTA1 ZNF23 CENPA HCFC1R1 MARCKS ALDH3B2 RAB7A SYNE4 PTPN22 GLYATL2 SOX11 TCERG1 CLCA1 TUSC2 QSER1 DNASE1L3 INPP5E SERPINB3 DHX15 ZNF260 AAMDC ZMYM4 COX19 TCF15 POU5F1B CASP2 ADPRS ADD3 SCARF2 KCTD18 VPS26A USP1 USP5 MRGPRX3 CCN4 ZMIZ1 SH3BP1 DGKQ APOM GALNT13 KIR2DL1 NUP205 GCA ZNF74 ACP5 ATXN1 RUSF1 CFAP91 NMRK1 NCDN SUSD5 METTL4 CXCL9 EPS15L1 ZMYND8 SEZ6 ZNF704 CD44 NDOR1 PABPN1 ATP5F1A EMX1 SLC7A5 CADM1 CLPX CPLX1 RPF1 CELA2B SIPA1L1 F2 ACOT11 ACSM3 PAX7 WIPF2 IFI30 SLX4 ONECUT2 SNW1 TARDBP PKNOX1 VMA12 FCGR2B OTOR SMARCB1 FZD3 ZFYVE26 PADI3 KYNU PDCD2L KDM4B SLC16A9 NEK4 FOXC2 HDAC5 NXT1 FUT5 SYTL4 SMARCA4 GTSE1 H1-8 ASCL2 PLCB4 THNSL1 CEP112 KLF16 ADNP TNS3 MAP4K2 RGPD1 EDEM2 KRABD5 DBH ZCCHC14 CASR ZNF771 ULK1 VARS2 APOA1 ELK4 CHM ATP6V1A SH3YL1 MIEF1 MTNAP1 ABO SSX3 SF3B4 EPC2 NUP214 RASA2 AMHR2 GPATCH8 LATS1 TLE5 ZNF57 C1orf116 SNAI3 ADRA2B HMGA2 DDR1 GORASP2 PEG10 CEP55 DNM2 RNF214 TOP2B BPTF LILRB2 CRYAA SLC22A6 TYR FASN RPL19 FCGRT C21orf91 PKP1 ZNF253 SHC2 ATP6V1B1 DOT1L ERP44 PHF20L1 DLD SDC4 ZNF140 IL17RA ITGB4 TIMELESS CFAP61 GRIN2B KCNC2 CHEK1 ZNF101 IDUA TXNDC12 NIF3L1 SETD6 OR3A1 FUT7 TRMT13 FGG ATP9A NEDD1 S100A11 GJC1 KCNJ5 HEBP2 USP3 ZNF282 YIPF7 ZNF711 CHRM5 CLBA1 ZNF85 TCF7L1 SLC25A10 TSKS DNAJC19 STAT4 SLC25A47 SF3B3 ACBD4 LEFTY1 SLC46A1 DEFB118 RRAD GNG4 ALPK1 ZBTB35 MYO1B DENND2B ALCAM ADGRL1 SEC31B ADIPOQ FAM13A KDM5C SOWAHA OR7A17 ILDR1 NUP35 GCHFR MTIF2 CDKN2A ACTL7A SCAMP5 EXOC4 CNNM3 HKDC1 GJA4 GFRA4 EML1 GPR153 ADGRG3 MACF1 CALCOCO2 CPNE8 CUL3 MIER3 ASTE1 DHX30 HOXA1 LRRC39 RING1 HDGFL1 CSMD3 ZNF681 PRDM11 RFX1 ATP7B PPP1R3B CDK13 ZBTB45 SENP7 USPL1 TRMT10A SLC1A3 COL7A1 ERO1A HLA-DQB2 PLEKHG2 CLASRP EREG HACD1 SMC4 CD19 ALDOB SYF2 ZFP30 LRRC45 RALA COX6B1 P4HA1 MYCN PRG2 MTERF3 ZNF44 NPBWR2 TMEM31 CAPN5 ADM2 ASH1L ECE1 SLC8A3 DUOX2 MEX3C CCNB1 RALGAPA1 POMT1 UBN1 ZNF205 TMEM116 IL7R CSRNP3 KDM1A NLRP5 SYNGAP1 TOM1L1 EIF4H MITD1 IL21R B3GALT2 FECH BAG5 ANO3 ERBB2 ZFP14 QSOX2 GLYR1 SF3A2 WHAMM SH2B2 ZBED5 GNPDA1 NCOA4 GOLGA4 ZBTB41 SGK1 CAPNS1 AMBP DEPDC1 WNT1 ZNF652 EYA4 CUL4B JMJD6 RAD51D PNKP PHACTR4 ZFP37 AHCYL1 ZNF326 OGDH NLRP11 ENHO TLX2 EAF1 INAVA BBS5 MON2 OLIG2 ZNF345 YTHDF2 ZNF558 NPAS1 MTMR4 CACTIN ELMOD2 MPHOSPH9 SETDB1 CCT8 PLEKHN1 AMZ1 CDSN ESCO1 RNF39 HCN3 STPG4 M6PR AMY2B SLC6A15 ABCB6 HMGXB4 PGPEP1 ZNF14 SPMAP2 LAMTOR1 ANOS1 IL13RA1 LRRC4 GNA12 ZNF354B CEP72 TREM2 ZNF530 RECQL KLHL4 UTP15 PLEKHH2 NAA16 OR6V1 SOX13 TIAM1 CAPN15 EEF1AKMT3 PPP1R15A DNPEP LYG1 LRRC17 NOXA1 HNRNPUL2 GCG GAS7 PDGFA ZNF528 RSL24D1 KCNJ15 NME9 TYW3 TRIM2 ALPK2 DKKL1 ABCB11 STEAP1 ZKSCAN7 ELMO2 PHF2 LETMD1 TCN2 MAN2C1 ZNF790 PRR3 FGFR2 PUM2 CCDC9 NFX1 PITPNC1 ZKSCAN1 CHORDC1 ASXL2 OTUD6B XTBD1 GP2 C19orf18 SPTY2D1 PPP2R2B CALML3 PRODH2 TTLL12 ZNF304 ACE2 CUEDC1 PRKX ACSF3 PRRC1 HAT1 IL25 CNR2 OR11L1 AQP6 LRIG1 DMD LGALS2 BAK1 RCOR2 ERN2 SLC7A4 WDR74 SMARCD1 EIF3B WDTC1 ZHX3 C22orf15 LENG8 UBE2M ZNF236 ERBIN MEX3A HOXA11 THAP10 CHAF1A GYS1 BTNL3 TMEM63C IL24 NSUN3 POU3F2 LARS1 LUC7L2 COL24A1 RHOH ZFP90 CNOT12 CACYBP WDR5B SETD1B SMPDL3B SETD5 POLE2 CSTF3 FNTB HLA-E ALMS1 G2E3 ZNF525 HECTD3 CEACAM3 CXorf58 ATF6B LDHB ZNF577 VIM CARTPT ABCC2 ZNF99 GRPR ASIP TRIM62 CSPG5 RASSF2 ANGPTL7 SUPT5H TGFB1I1 RNF208 PICALM SNCAIP OR9A2 FRY ZNF653 TMEM184A ACAD8 SCMH1 MAPK8IP1 SMG1 LBH ZNF354A NOTCH2 ENC1 ADRA1A ZNF493 PRPH FAM117B CCDC42 KLF10 MYH9 CARMIL2 CCDC85B ASCL1 THSD7A ZPBP2 A4GALT FURIN RAB11FIP4 TNP1 CYP17A1 PTX3 ERLIN2 MOV10 ZNF582 KLK13 OS9 FCRL1 CYP2S1 SPIN1 RPL3L DDX23 DNAJC13 ARMC8 TUG1 CALR3 ZNF43 FTCD ARMCX1 SKP2 ZNF146 ZNF141 ZSCAN2 ITPRID2 GBP3 DNLZ PMS1 KIF1B GPLD1 TMEM52 FANCA GBA1 AMN1 WDFY2 SCGB1A1 FBN2 RECQL5 IPO5 UBC ZNF33A CEACAM7 CXCR5 CHD7 GNGT1 GABRA3 GALR3 MMP19 CYRIB ARF5 SPATA32 CYBC1 ARVCF NUP93 TCL1A TRAF7 C2orf42 BCR ART4 PRIMA1 MAP4K5 NACA INA KIAA1328 SMCHD1 EPHB1 LIN9 C2CD4B ZNF785 PRC1 UBE2Q1 SPIB DLL1 NXNL1 DUS2

Column: 41419_2023_5788_MOESM3_ESM.txt--Unnamed_68
Caption: on five independent GBM expression datasets for all the human TFs [33] (Supplementary Table **S2**)  Supplementary Table S2
Genes (1026): RNF122 NUDT3 ZNF154 DCTN3 FBL FLT4 NME5 HOMEZ PVR OSR2 ZNF529 GTSF1L SREK1 RPGRIP1 LGALS14 ATF7IP CEMIP2 PHF3 AGPAT1 TAF9B TWIST1 NUBPL ATP2A3 SPDEF FCMR VIPR2 PGBD1 RSF1 SSRP1 DHX9 TCEAL4 PTGER1 LAPTM4A SYTL4 PRND EIF3L HR OVOL1 GALM CHRNE FOXB1 GLUD1 DCTN4 STX3 PPP1R21 PRPF38A SLC25A17 CYP2B6 FGF18 IL2RB S100A7 CHUK EFCAB7 TFF2 MPP7 ZNF700 VEGFB NELFCD SOX21 ASGR2 NPPA CDC16 ADD3 SSX5 ADM2 PRRC2B EPS8L1 RPS6KA5 SLURP1 POU4F3 NOTCH1 RHBDF2 CCR4 SNRNP70 HOXB9 ADRB3 ZNF425 FOXN2 MEX3A EHD4 ZBTB48 ARHGAP21 TACC2 WBP4 AP2A1 ZIK1 HMGCR ARID1A METTL13 AVP CACUL1 APOC3 RPP30 MAMDC4 PHF20L1 HOXB3 ID2 TNFAIP3 CFLAR CAMLG NVL AQP2 ZFP82 LUZP2 PPAT PHACTR3 INTS12 AFF4 GPR34 INTS8 SLC5A9 SUN1 GRIN2B PPP1R11 ZHX2 CHRNA4 PLOD2 CHRM4 BTRC ZNF41 FNDC3B GARIN5A VCPKMT EPHA2 CD1C GPR135 UBL7 HERPUD2 C20orf141 MC1R CEACAM3 CYP11B2 TMEFF1 ETNK2 EXT2 GPR21 DHX38 APAF1 KNDC1 ARVCF PROP1 GBP5 ZNF260 MICU1 ISCU DENND2C NEDD1 ZNF674 ABO DLX4 CDC42EP1 STAB1 ZNF773 CCL19 ZNF24 ABCD1 MIER1 NFIX NOL11 PANK1 NACC1 KHDRBS2 CRB1 DPYD NOM1 SMAD6 LARGE1 HMGN1 MAT2B NFU1 ZFYVE26 CALHM1 TMED7 NBPF3 SPDL1 GXYLT1 TSC1 KLF16 WRN MED13 ADAM8 TRIB2 KRT3 HNRNPUL1 PSD2 MTO1 NOS1 GH1 SLC5A5 OSBPL2 PHF7 BRWD1 GTF2E2 RAP1GAP2 ERF LHFPL2 NAA11 SLU7 ZNF84 CTH ZBTB9 MLLT3 ARHGAP42 ADNP GPBP1 CYLC1 KCNF1 GP5 IRF2BP2 TMCO6 ODAM CEACAM5 ZNF446 KRT15 CFAP46 MIER2 CNOT3 CDKN3 TGIF1 CDC14A UGT2A1 FGFBP3 UTP14C CHRND APBA3 NLRC3 ZNF141 WDR3 PKNOX1 SH2D2A TNK2 LARS1 MAPK3 ZNF121 SGCB ATP13A1 NDRG1 LRRFIP2 SGCD PRRC2C INAVA POP4 ELF3 SLC27A2 ZNF91 ARPC4 TAS2R19 ZNF480 PLA2G3 TMEM87A POLR2I KLK11 RPGRIP1L SNX27 KDM4B DDAH1 LTBP4 KDM3A TAS2R1 MRPS31 PRMT8 ZFP90 ZNF684 ZNF662 TINCR DNAJC4 TRMT61A SETD5 WDR35 TM9SF3 RAB11FIP1 LRRC37A3 RMND1 DEF6 HOXD9 CDC42BPB LCMT1 CDK5RAP1 SH2D1B ZBED4 ABCC5 GGA2 ZNF205 ACAD10 OR9A2 AURKA ZNF562 ZNF704 PLCG1 DGKQ NPBWR1 IQSEC2 HNF1A CLINT1 CYP2A6 ZNF202 BCL2L14 ZNF318 ZNF17 MTPAP SBNO1 OPN1SW MID1 LFNG CIZ1 FIBIN GAK PPP1R17 LCE1D EPPK1 CACNA1E CDC7 TET3 PIP NAE1 SLC26A1 TP73 SYMPK CXCR5 CTCF APOL5 CHRNA10 ZNF44 TRIM9 NUP54 NFIL3 CASKIN2 GRM2 FCRL2 CCDC28B CUEDC1 GPM6A PPP2R5C FOXJ3 ADGRB3 KHSRP PKD2 EPN2 NR0B1 IRF9 FGA RAB42 CREB1 ACER1 LYRM2 BMP10 B3GALNT1 NOVA1 STK11 RPL6 GRAP2 MRGPRX4 PTPN6 BIN2 HGSNAT PLPPR2 CD5 OR9G1 NKX3-2 EZH1 KXD1 POU3F3 OS9 VASH1 HOXB5 RIPPLY2 PSPH SERPINA6 THAP2 TGFB2 SH3GLB1 SF1 UGT2B10 PGPEP1 XPO1 NCAPH TAF4 UBN1 DDX17 CHEK2 HMGN4 FAM135B RAB10 ZFYVE27 FBXO41 GJA8 DHTKD1 ZNF763 ZNF644 RAB5IF CNGB1 SEMA3F PSG11 VPS4B RHBDF1 DUS3L CERS2 CD68 SF3A2 ZNF441 GRINA CEP290 H3C12 ESYT1 ELP2 MYCL MED15 SLC13A1 ZNF528 SELENOM TRAIP SFSWAP CPLX3 ZCCHC14 CYP11A1 GPR137C CDC50A STT3A MYL2 FAM131B CYP1A1 DCST2 GAB4 ORC2 TAPT1 MYOG EPSTI1 INKA2 MYNN SEC23B MX1 CRBN TCF12 CNOT4 C1D DGCR8 CENPE MTHFD2L WHR1 GRIK1 MANF SLC7A1 ARL13B ELP1 BCL9L WNT4 CACNA1F DNAH3 CLNK MOCS1 SYT8 CYP2J2 SOD3 SV2A RAI2 PERM1 YEATS4 NUTM1 CCNP ZNF134 B3GNT2 DISC1 ZBTB6 PLP2 H2AJ UBR4 CPQ PLXNC1 PDAP1 SCYL3 GUCY1A2 PSCA RAVER2 ATPSCKMT HDAC5 KRT2 KCTD13 DDAH2 OTUD7A ESR1 CRISPLD1 GLG1 ABCC2 NOX1 SRP54 CEACAM7 MMP21 ZNF582 ALX4 ADAM7 GRIN1 ZNF678 AGER CR1 LRRC38 PRAME HCAR2 CCKBR MMP10 TOR1A PTPN21 LRRC31 ZKSCAN7 SOX13 VPS37C TSNARE1 B3GALT5 GALK1 ABI2 CAPN15 NUTM2D YIPF3 DND1 AZU1 ALDH1L1 RSPO4 MYH4 BAHD1 DLL3 SRARP TNFRSF10C SAMD4A PLAU DHRS12 TRMT5 CASR CSTF2T ADRA2B TUT4 TRIM72 P4HA2 RPRD2 SULT2A1 RHEB SPX ALDH3B2 SOX4 TK2 CEP57 KCNH4 ITSN2 TNFAIP8 ALKBH4 CCDC14 PHF21B EFCAB14 TAC3 NIBAN1 TPSG1 CAB39L YDJC CRYGA ZNF862 GOLGA2 CCL26 CAPN14 SOX9 GFRA4 FIZ1 SH2D3A ZC3H3 RARA HOXC11 CEP68 PRR4 WDR49 NEK1 DHX15 CKB C6orf118 PRKRA RIN1 GIPC1 BTG4 DDX31 NMNAT1 ZNF578 DCTPP1 ZFP37 MSL1 VWF CEBPB SORBS3 ABL2 CYP4F2 BEND5 SPIB OR5V1 GARRE1 SQSTM1 TREML1 ZNF875 STON1 PROCA1 RIMS1 ITGA4 GUCY1B1 YES1 ITGB8 GABRR2 CTSZ SCML1 ZC2HC1A LAMA3 HAUS4 FAM120C DR1 ZNF428 PFDN5 ARSJ BTN1A1 DYRK1A CRTC1 SFT2D3 PPFIA1 R3HDM2 SNRPD1 ADGRE3 MORC3 VIRMA COTL1 ZDHHC22 ATG9A ALPP TRAF7 KAT2A GNB1 PAN3 ZNF43 GARNL3 KCNN1 FATE1 YTHDF3 BAIAP3 KLK3 HJURP MUS81 BORCS6 RPAIN BCAN PTPN22 TXNDC11 SERPINI2 TRA STAT5B ZNF85 ETAA1 CCL22 CDCA8 SFN TNFAIP6 MAPK1IP1L BBC3 RPS3 SLC10A2 ZNF423 ZNF626 MYC TMEM131 CDKN2B CD83 SLC35E1 KCNIP2 GRIN2D PRG2 NPPB UNC79 TCF4 DCT ACAA2 SP2 ECEL1 DDX27 ZNF362 AZIN1 GBF1 KCNB2 KIR2DS4 WASF1 SOCS5 HINFP CHD7 NFKB2 ZNF177 SLC2A3 MS4A3 ZFPM2 PPOX GALE ATP5MG SERPINB4 STIM1 BOLA1 SPATA32 EGLN1 POLN ZNF585A PROX1 RNF138 KIF2A DES ZBED8L C1orf116 DCTN1 DNAJA4 MBD3 RGL2 SAMD4B USP54 ZNF709 ZNF273 BRMS1L CYBA SCNN1A ILRUN RICTOR ZNF253 KLK15 UBAP2L PAK4 ZNF708 DNAJC10 ARTN RBM33 ZNF707 CEMIP NEUROG1 TFG SGMS1 GABRQ BMP7 FUCA2 RSPH4A IL19 AMBP KAT7 LRRC40 FANCI STRIP1 HAO1 SHPRH TNFRSF18 CDX4 CDK8 ZBTB4 BBS7 FGB HNRNPM COL11A2 SCAF4 SEC14L5 NHLH1 RAD54L2 ADRA1D ANXA9 ATP2A1 HEG1 LSM5 CFAP91 SERPINB8 EFNA4 CPN2 GJC1 ZNF558 ZNF682 STK36 CHSY1 ATP5F1D C20orf204 MBOAT7 IL17D CNOT9 APOLD1 HOXD12 LAMB4 ARMC8 RHO MYH7 SLIT1 ERCC5 ROBO4 GAB1 RNGTT ECT2L POLR3G GLIPR1L2 ZNF263 PGLYRP3 TMEM69 FAH KPNB1 ARHGAP33 NETO1 PRKCA DRP2 MYOD1 TMPRSS11D PCBP2 CDA SLC17A6 ANKRD44 MISP MIER3 TMPRSS6 GXYLT2 GINS1 TRA2B PAFAH1B3 TIMP3 DNAJB14 ZNF624 ZNF439 PKD1 UGCG THEM6 GP6 KAT6A YPEL4 TSLIG2 CCIN UBP1 TMEFF2 CHD1 RCOR1 VAV3 TRPV1 PTPN18 UBE2M VRTN IL37 MOB1A XPC KLK2 AHCYL1 SPRR1A H1-0 NIPBL FLI1 ITGA7 RNF182 AP1M2 RGS12 ALDH1A2 RPAP2 NADK SMARCA5 HNRNPH1 DCUN1D4 GLIS2 CCL16 LSAMP MOB1B GIMAP1 MEGF9 LCOR BNIP1 S100A11 LSM14A UBE2C MAP3K10 ZNF234 AFAP1L1 ZNF280C PNPLA2 NDUFB6 EPAS1 KNTC1 FAXDC2 TULP3 BACH2 CCDC191 GJB6 ZNF232 AMHR2 ECE1 NFRKB CHGA SPNS3 ENAH LPA SIPA1L3 MAU2 ANKRD10 AHR FHL1 EXOC3 E2F4 FANCM ADAT3 SLC9A5 APOH RTKN ZNF23 ADAM20 PARD6B HOXC4 ZNF557 CTRC LEO1 TMEM260 ISG20 TMEM259 AGO1 MTCL1 DONSON TNNI3 EMP2 TAF1A GPR84 TMEM161A ASF1B NUP43 NOP56 RYK CEACAM1 DCP1A APOOL RASL11B SLC5A10 WDR17 MAP4K3 SALL1 ELAVL3 ARHGAP6 MORF4L1 RCN1 ABCC10 SPRED1 ASB10 GRK3 ANKRA2 DIPK1B BRPF3 VIM MNX1 SCAND1 TMIGD2 NUDT8 RC3H1 KCTD20 A4GALT ZMPSTE24 UTF1 FFAR4 CROT RESF1 SUSD3 SERPINB9 PITPNC1 DNMT1 BAZ2B PLCE1 VEGFD APOBEC3D PIGC ACTL7A RANBP3 TIMELESS ZSCAN9 ARIH1 TCF3 INTS13 HNRNPR ZNF180 OSBPL8 IDH1 RASA3 KCNC1 CBL ZNF688 PAXBP1 SAXO4 SPICE1 ORC1 STRN4 LAX1 TFF1 GALNT13 USP2 NMI SLA2 RPL5 ZNF140 RORC TEX9 EXOSC6 KAT6B SPINK5 LAMC2 CD1A ABCB8 KCNAB3 SASH3 HYAL2 BRD7 CLDN3 NR2C2 PDCD2L SRPX2 SLC12A9 GH2 ROGDI ELP3 SYNJ1 BHLHE40 CDH7 AKAP10 ZNF135 EEF1G GPR176 FGF4 MITD1 ZNF280A PRR30 CCDC112 ADCK5 ATXN2 SIN3A FGF6 AASDH ATP4A PRIM1 SCRN1 YOD1 FGF2 LTB4R2
